Source: Rummagene, which extracts columns of genes from supplementary tables. Genes are given as human symbols even where the study used another organism, and not in the table's order.

Genes (10): C1QA, CARHSP1, CRY2, EID1, HLA-A, MAP4K2, MCOLN1, SAP18, ZBTB2, ZNF45
Column: fnbeh-17-1257881.nxml--Unnamed_2
Caption: kinases, secretory proteins, chromatin-associated proteins, and transporters in studied tissues can be seen in **Table 1**  Genes encoding the key protein classes, transcription factors, ligands, receptors, kinases, secretory proteins, chromatin-associated proteins, and transporters, that received high weights in response to short- and long-term calorie restriction (CR) in tissues involved in anxietyChi squaredZNF45CRY2CARHSP1EID1HLA-AZBTB2MCOLN1MAP4K2SAP18C1QA

Paper: PMC10716537
